Paper: PMC9648539
Source: Rummagene, which extracts columns of genes from supplementary tables. Genes are given as human symbols even where the study used another organism, and not in the table's order.

Column: DataSheet1.docx-1-Genes
Caption: Click here for additional data file
Genes (52): AIM2, BAK1, BAX, CASP1, CASP3, CASP4, CASP5, CASP6, CASP8, CASP9, CHMP2A, CHMP2B, CHMP3, CHMP4A, CHMP4B, CHMP4C, CHMP6, CHMP7, CYCS, ELANE, GPX4, GSDMA, GSDMB, GSDMC, GSDMD, GSDME, GZMA, GZMB, HMGB1, IL18, IL1A, IL1B, IL6, IRF1, IRF2, NLRC4, NLRP1, NLRP2, NLRP3, NLRP6, NLRP7, NOD1, NOD2, PJVK, PLCG1, PRKACA, PYCARD, SCAF11, TIRAP, TNF, TP53, TP63
